Paper: PMC6217594
Gene lists read by software from the paper's tables and supplementary files (Rummagene). Names were converted to human gene symbols, whatever the organism studied; row order is not kept.

Column: ao8b01833.nxml--groups
Caption: level were significantly (p < 0.0005) lower than the infected control on day 10 (**Table 3**)  Liver Function Tests of Mice Treated with 9a and 9b on Day 10 and Survivors of Experimental Groups on Day 28aG1G2G3G4G5G6G7G8G9G10
Genes (6): BAG6, C6orf47, CLIC1, GPANK1, MSH5, PRB3
